Gene lists read by software from the paper's tables and supplementary files (Rummagene). Names were converted to human gene symbols, whatever the organism studied; row order is not kept.

Genes (10): ATP5PF, F3, F2, F10, F9, F7, F5, F8, F12, F11
Column: main.nxml--A
Caption: content of formulations investigated for the preparation of ESK polymeric films is presented in **Table 1**  (A and B) Summary of the content of formulations for the preparation of ESK-containing (A) films and (B) lyophilised wafers. (C) Lyophilisation parameters for the preparation of ESK-containing lyophilised wafersFormulation codeGantrez® S-97F1F2F3F4F5F6F7F8F9F10F11F12

Paper: PMC7262583
